Paper: PMC9858815
Gene lists read by software from the paper's tables and supplementary files (Rummagene). Names were converted to human gene symbols, whatever the organism studied; row order is not kept.

Column: ijerph-20-01169.nxml--Participant
Caption: collection and had no history of stroke, head injury, neurological condition, or communication disorder. **Table 2**  Demographics of controlsC1C2C3C4C5C6C7C8C9C10
Genes (8): C12orf57, C2, C3, C4A, C5, C6, C7, C9
